Source: Rummagene, which extracts columns of genes from supplementary tables. Genes are given as human symbols even where the study used another organism, and not in the table's order.

Genes (7): HGD LRP5 LRP6 PLS3 SLC34A1 SLC34A3 WNT1
Column: v1.xml-Table_4-Gene

Paper: PMC12834250
